Paper: PMC13686861
Source: Rummagene, which extracts columns of genes from supplementary tables. Genes are given as human symbols even where the study used another organism, and not in the table's order.

Column: v1.xml-Table_1-Gene; Table1.xlsx-Supplementary_Table_3-Unnamed_1
Genes (5): ACSL5, GAPDH, GYPA, HBA1, HBA2
